Source: Rummagene, which extracts columns of genes from supplementary tables. Genes are given as human symbols even where the study used another organism, and not in the table's order.

Genes (6): SP1 SP6 SP4 SP5 SP2 SP3
Column: 13099_2018_275_MOESM2_ESM.docx-0-Spacer_groups
Caption: CRISPR region were designed and compared to the previously reported by Sun and co-workers [1**2**]  Additional file 2: Table S2. Foreign genetic element similar to spacers using CRISPR targets analysis

Paper: PMC6233571
